Gene lists read by software from the paper's tables and supplementary files (Rummagene). Names were converted to human gene symbols, whatever the organism studied; row order is not kept.

Genes (8): ABCA1, AICDA, AKAP12, BACH2, MYEF2, PCDH9, SGCB, TCF4
Column: 1472-6750-13-80-S1.xls-ly18_gcrma_top10-Unnamed_2
Caption: 2 shows the three topmost correlated probesets as the best candidate gene markers for Ly**1**  Additional file 1: Table S1Top 10 most correlated probesets to Ly18  Click here for file

Paper: PMC3853712
